Source: Rummagene, which extracts columns of genes from supplementary tables. Genes are given as human symbols even where the study used another organism, and not in the table's order.

Genes (8): HMGCR MVD SREBF2 LDLR TFRC TNFRSF1A HPRT1 FASN
Column: main.nxml--Gene_name
Caption: were normalized to HPRT. Data are expressed as 2−ΔΔCt. Primer sequences are provided in **Table 1**  List of human primers for qRT-PCRHPRTSREBP2MVDLDLRHMGCRTFRCTNFRSF1ASREBP1aSREBP1cACCAFASN

Paper: PMC8463868
